Source: Rummagene, which extracts columns of genes from supplementary tables. Genes are given as human symbols even where the study used another organism, and not in the table's order.

Genes (28): PLPP5, NOP16, UBE2D3, SLC39A9, LUC7L2, SP2, ACBD6, B3GAT2, AATF, DDX41, ASB10, HNRNPA1, PPM1G, SUGCT, ZNF503, H2BC9, HSPA1B, STAM, SUV39H1, COPS7A, SLC39A6, EAF1, SREBF2, H4C13, RBL2, FSCN1, MRPL4, SPATC1L
Column: supp_gkq1313_nar-02376-m-2010-File010.xls-Table_S9-p107_specific_targets_MCB
Caption: Supplementary Data

Genes (20): PAX5, XBP1, PATZ1, ATF6, GTF3A, REPIN1, ELK1, STAT1, RFX1, YY1, EGR2, SP1, REST, EGR1, SREBF1, ARNT, STAT3, TP53, PAX2, EGR3
Column: supp_gkq1313_nar-02376-m-2010-File010.xls-Table_S10-Significantly_co-enriched_transcription_factors_with_E2F4
Caption: Supplementary Data

Genes (1053): CREBRF, SLX9, EFNB2, ANKHD1, BLOC1S3, GOLIM4, ARRDC3, FRMD8, ZNF263, TFDP1, STAMBPL1, TTC33, SPOPL, MCM4, COX4I1, TEX261, CANT1, MDM2, ZMAT5, TTC17, SLC43A3, PMS1, MRPL46, TST, MEGF9, SRCIN1, B4GALT7, RFC2, MASTL, MRPL23, P4HB, SENP3, P3H4, TNFRSF14, POLR2I, RNMT, TXNDC9, SPATS2, NETO2, PTPN18, GFM2, ZC3HAV1, ARV1, SLC2A6, DTNBP1, AEN, CHAC1, DCAF1, MSH5, SPIN1, COP1, TMCC2, NADK2, TP53, NDUFS1, SPOP, POLG, HIPK1, MED15, CDIP1, CCNE2, FANCA, ARHGEF39, SIPA1L3, DHX40, BLM, YWHAG, PIK3R3, CDC27, DCTN5, FANCD2, ACSL1, LSM2, CEP55, MLLT1, CCNB1, NDUFV3, ATG16L2, ALG11, ALDH1B1, CYLD, DCAF11, PKN3, NME3, FAHD1, SLF2, MOV10, PTRHD1, ZDHHC17, UBFD1, GNPAT, EIF4B, SEC24D, TCTA, NLE1, HAGH, SKI, ADPGK, NR1H3, TACC1, PARP6, LRRFIP2, PHIP, NUP210, VPS54, PARP12, SFI1, SGSM3, PIGG, DYNLT1, RBM4B, FGFR1OP2, LSM1, HEXIM1, ZNF446, HPS1, KPTN, TTC32, CEP295, DOLK, ATG4B, C11orf68, TAP1, ARL16, CCP110, MEX3D, APEX2, SCO2, FSCN1, GRHPR, LRCH4, HEY1, HIRIP3, RMDN3, EXOSC5, ZFP90, PCED1A, LMF2, MRPS34, HHEX, TACC3, NFAT5, SLC25A28, TBC1D5, SMARCD2, FCHO2, PTAR1, WBP4, CUTC, RAB2A, ATF1, MLLT11, RHBDD3, E2F7, MVK, CHD9, GPD2, REC8, RRM2, EDEM1, SLC35F6, DDX54, R3HDM1, OBI1, PRKCD, ANKFY1, AFG2B, REV1, BTAF1, SIRT1, MORN1, HADH, ANKRD52, RNF19B, RIOX1, EGR1, HINT3, PSMB2, SLC12A4, SMYD5, SLC11A2, PDCD6IP, MAN2C1, PUS7L, RGL2, MCCC1, CEP43, OAS3, PCLAF, STK35, NEMP1, REEP2, MYD88, PIN1, XPO1, HACD3, DYRK1B, BLMH, NXT1, INIP, EIF3D, H2BC13, CWC15, MAPKAPK5, RIPK2, TRIM33, PRIM1, CD320, CBFB, UCK1, NFKB1, DDX6, NT5E, MICU2, EEA1, ITGB1BP1, CASP3, TBC1D4, COMMD3, PXMP2, PPM1K, USP37, GADD45B, MAPRE1, PHF12, MSH2, SLC49A4, CLASRP, CHCHD4, MMP15, REEP6, MORF4L1, SLC12A8, IRF2, CDK13, ASPM, IER5, CUL5, UBXN11, PLCB1, FH, TMED10, RPP25, AK3, RETREG2, BCL2L11, SIAH1, ORC1, MNMIP1, SLBP, CASP7, CD83, RAD54L, GEMIN4, FXR2, MKI67, PARPBP, SHQ1, ATP2A1, ALKBH6, LMO4, BCAP29, CDCA5, NAA50, WWP2, FBXO5, OGFOD2, MAD1L1, CRELD1, MAP3K20, SMC5, GTSE1, ZNF282, BRD7, RGS10, CENPB, H2AC14, TOE1, B9D2, SNRPD1, RAD18, RTN4R, SF3A2, IDH2, ALDH2, BIRC3, KIF20A, CEP57, MKRN2, MED7, TIMM44, ZNF384, TRIM7, GEN1, MLXIP, TREX1, FLAD1, SERBP1, CENPT, CEP290, BAG5, GAS2L3, BRD2, MTERF2, CAD, ILKAP, RABGEF1, ATF7IP, MVD, TRIM26, PEX11G, PABPC4, CDC42EP3, EPS8, PREP, LRRC45, RBL2, XYLT2, SLC44A1, TAF1A, CABIN1, YPEL5, EMC3, CLIP2, SSBP3, PIAS1, CKS2, PSEN2, ARRDC2, TIMM21, SKA1, GINS4, NMI, SAC3D1, RSF1, VPS26B, LARP7, SOAT1, GABPA, EXO1, TANGO2, PKMYT1, CLK4, GSTO2, SMARCA2, UBALD2, DTL, HPDL, ARL5B, ATP5ME, TBC1D7, SRSF1, NEDD1, INKA1, SKA2, MEPCE, CCT7, C11orf24, BARD1, RANBP2, NOLC1, HDDC3, KNTC1, VPS28, CEP152, PATZ1, OTULINL, ZNF768, TM2D3, LRRC8D, FBXO28, SURF6, SMIM12, WASHC4, PMAIP1, GRK5, CCHCR1, ADCK5, WDR54, TUSC2, ZBTB8A, USP24, TMED1, RTTN, ZNF274, TIFA, NEIL2, TMEM208, COA4, DHX30, SLC35A5, ABHD5, DAP3, ABHD2, C4orf46, HERC3, SAMHD1, HOXA11, COTL1, D2HGDH, GIT1, TRAIP, TMEM250, PMF1, KEAP1, SQLE, MCM10, ZNF326, SLC25A14, RANBP9, TPP2, RSAD1, C21orf91, PYCR1, EIF5B, AP4B1, PI4K2B, SLC16A1, CLN6, LTC4S, PDE6D, HES1, SLC35B4, SPINDOC, LRP8, NOTUM, CCNB2, RAB3GAP1, MPDU1, FAM168B, GAMT, COX8A, NIPA1, GCLM, KCTD6, ELAC2, POLA2, RFX1, H3C4, COLGALT1, WNT7B, CHSY1, TNFSF11, FN3KRP, LAP3, TBP, FBXO9, SAMD10, BMAL2, MINDY2, MAST2, FANCI, UGGT2, METTL9, JUND, MIMS1, CAND1, ZNF8, VAV2, MRPL51, STOML2, DPP7, SGO2, CALM1, NAV2, IFT80, CREB3, ITGA3, EDARADD, ZCCHC8, L3HYPDH, RNF145, NOA1, NTHL1, METTL21A, TIPARP, SVBP, CDCA7, PDXP, UBR3, GATC, GPBP1, DBP, TLNRD1, LHX2, MZF1, METTL18, MIER3, GTF2F1, ACD, ZCWPW1, RBBP6, GGCX, MRPL54, ATPSCKMT, SH3BGRL3, CARHSP1, HIPK3, EBP, ATAD3B, CENPU, TMEM245, ZDHHC12, TAX1BP3, RAF1, NUDT3, CASKIN2, ZNRF2, BTBD6, LHPP, NFE2L3, KAZALD1, PRMT2IP, MAGOHB, SLC46A1, FIRRM, MRTFA, DSE, C1orf35, ATG5, PTGER4, TBCB, CFL2, CCT2, CCDC25, NLRC5, PANX1, USP42, PATL1, PEX3, HMG20A, CDK5RAP1, AHDC1, WDR70, IPO13, TMEM237, STAT1, SLC25A33, MIS18BP1, BYSL, PIP4K2B, EMC2, TTC27, ALG12, DTYMK, UNC93B1, H2BC5, ADISSP, UBE2T, HDLBP, GTPBP2, GLOD4, NUFIP2, KNL1, NPC1, KLF13, TOR2A, LYPLAL1, DUSP5, NT5C2, SLC35B1, ACOT9, BAMBI, SPAG7, KIAA1586, STARD4, CASP2, CYP46A1, TBX6, TLCD3A, TFRC, NEK4, GLE1, PIH1D1, C5orf34, RB1, PSMG2, ALG8, RNF151, ACAD8, SMC3, KIF24, DHX58, CKAP2L, SACK1D, RIC8A, EPB41L2, FAN1, SYNE2, NAA16, SMAD4, PIGU, CDC25A, DICER1, MPHOSPH10, RBBP7, TSEN15, HMGN2, HERC5, ARID1A, ZW10, AP1M1, RNF149, OXCT1, MOB1A, DCLRE1C, FBXO45, MPC2, TKFC, TMTC3, FOXN2, FBXW5, AUP1, SUMO2, GANAB, HLA-F, SNRPA, LAGE3, ADO, TRIP12, EXOC6, MYBL1, SRF, RFC1, POLR3D, OCLN, GATD3, CEP85, IDH3A, FOXM1, FAH, NSMCE4A, DENND2B, FIGNL1, ISY1, ATP5MC3, SH3GLB1, PDF, TGFBR3, FST, ALAS1, SPA17, FCHSD2, EMC9, CRK, NEU1, PNPLA8, SPHK2, ZNF770, NUP88, FLVCR1, DCK, CASP8AP2, NEDD4, ALCAM, RPIA, CCDC127, NUDT1, H2BC12, MBD4, ALDH18A1, POLE, TIGAR, NOL9, NFATC2IP, SART3, PGD, ZNHIT2, ADAM17, UBE4B, WDR90, GPR137, EEF2K, SPCS3, SAV1, RAE1, RETSAT, EHD4, CPSF4, COL8A1, ARSB, SLC66A1, PMVK, IFT25, NCOA5, CDCA3, PDE8A, UCP2, LETM1, NDOR1, EFR3A, RSRC1, DERL2, DCAF8, PHF13, DBR1, SINHCAF, SKIDA1, ABCA5, CHEK1, COG1, MIDN, SDHAF2, TOR1AIP1, FKBP14, USP13, ABRAXAS2, CWF19L1, GMPS, CD47, TAGLN2, IDE, NOTCH1, SAP30L, SMAD2, ECHDC2, ACSS2, CAMKK2, UBE2G2, LMNB2, JRK, SMG7, GJC1, FOXN3, PRPF39, KCNMB3, DSCC1, TCF12, NFE2L2, CPT1B, BOLA1, MICAL3, CDC25B, KMT5B, PANK2, TCF3, TPMT, MVB12A, NUP153, HMGB2, TACO1, VPS26A, NUMA1, SGCB, SCRN1, NDC80, CLCC1, WDR45, ID3, PRKAA1, MORC2, ZNF821, PRMT7, MYO9B, SLC25A29, ENKD1, PLSCR1, AHCYL1, OTUD4, CACNA1E, HMBS, PTPN23, ACKR3, CARS1, PPP1R7, RCCD1, SLC9A6, CENPK, CYB561A3, TLK2, RRP9, DARS2, ZFAND2B, CLASP1, ANKZF1, PAXIP1, FANCG, COQ2, STRIP2, COQ8A, MLKL, CDK11B, FAM111B, PAWR, SETD4, SRSF8, ARK2N, GBP3, CENPE, POLR3C, BCAR3, PPID, LNPK, ZMYM5, CCNE1, CCDC138, PRR14, MMUT, CETN2, PPCS, ODF2, TALDO1, PTDSS2, RAB5IF, FAM53C, IRF1, UGDH, PHTF1, KIFC1, RIOX2, MGME1, SNAPC4, C7orf25, EEF1AKMT1, MXD3, TMEM129, H2BC21, ZNF367, FOXK2, ANKRD28, SHFL, MED29, SLC29A1, RTEL1, RAPGEF6, ARID3A, NFKBIZ, PUS1, PNKD, THEM6, LRRC58, PLA2G6, FOSL2, MND1, TP53I13, PSMB9, HELLS, DHX15, RELT, ACTR3B, EZH2, WDR5, TTLL4, BCL10, SETD1A, OGG1, AGPAT5, BTG3, TMPO, CCM2, DNMBP, PLEKHA1, TEX30, NT5DC2, MCEE, PLEKHG2, PDXDC1, STIM1, WDR35, TMEM39B, CHEK2, HECTD2, NOD1, XBP1, RAD23B, RCOR3, MICB, NELFB, PXK, TBPL1, RHNO1, ITSN1, NSFL1C, NDUFS6, CDKN1B, CORO6, PUSL1, PPP6R1, YEATS2, CCDC134, SPIDR, H1-2, DPY19L1, RSU1, CIP2A, MRRF, PHF2, AKR1A1, POLR2D, GPRIN1, PCNT, ARL13B, PFKFB3, TRAPPC6A, IER5L, TIPIN, IER2, GCLC, XRCC3, ANKRD10, PDZD7, ORC5, ESCO2, ANXA6, RFWD3, FAIM, ZNFX1, HLTF, CTNNB1, TAF3, ING1, CARD19, TEX2, NR4A3, FGF2, SUN2, NUBP2, AMD1, ANAPC1, GLO1, RSRC2, NHEJ1, ZDHHC13, ZNF512B, UTP4, ODR4, NUDT4, E4F1, PRKX, GET4, ZNF277, SMIM19, IGFLR1, FMNL3, TSR1, NUDT8, MYO18A, PLEKHA8, RPA1, SNX24, STAM, NAXE, SGF29, TICRR, MTHFD1L, SKIC2, WSB1, FAM168A, GLTPD2, IPO9, KLF16, GEMIN7, INVS, NUDT2, TSC22D4, RASSF2, KLF10, SMCR8, CPTP, RNF139, CTDSPL2, PRADC1, MUC1, RAD9A, IMP3, CCND3, SLC20A1, LRRC42, OPTN, CDC6, TUBGCP4, NIBAN1, CFAP20, CLP1, SYNGR2, LEMD3, MYO1C, SLC71A1, FOXRED1, SEC22A, JUNB, RAB23, ZDHHC5, AGO2, CNPPD1, NUDT16L1, USP48, WTIP, ZFP91, PTPN9, H4C3, INSRR, TTC12, WDFY1, CRLF3, CHAMP1, RALA, SRCAP, FNDC3A, SLC27A4, EXT1, CDKN2AIP, GCH1, SNX9, N4BP1, COX10, CGAS, GTPBP1, MPHOSPH6, KLHL12, HOOK3, RAB40C, TNIP1, NCBP1, SMCHD1, MTRFR, USP18, RHOF, ERMP1, KLF9, ZSWIM8, JUN, LMLN, QRICH1, BUB1B, AKIRIN1, ZNF799, HCCS, NFYC, COX7A2L, PIK3CA, SAPCD2, HPCAL1, MBP, SLC36A1, PIK3R2, SLC35F5, CTBP1, MYBL2, PITPNC1, TLE4, GNB5, KCTD9, ATP6V1B2, RBM17, ZDHHC24, SCAF4, ORMDL3, ARF1, ETAA1, RNF138, CIT, EXOSC9
Column: supp_gkq1313_nar-02376-m-2010-File010.xls-Table_S11-Unnamed_1
Caption: Supplementary Data

Paper: PMC3089461 (part 2 of 2)
